Paper: PMC8177787
Source: Rummagene, which extracts columns of genes from supplementary tables. Genes are given as human symbols even where the study used another organism, and not in the table's order.

Column: CAS-112-2314-s001.xlsx-Sheet1-Table_S2_130_common_DEGs_in_both_Mino_and_JeKo-1_exposed_to_300_and_1000_nM_OR-S1_for_5_days
Caption: H3K27me3‐related genes in all three cell lines significantly changed after exposure to OR‐S1 (Figure **S2**)  Table S2  Click here for additional data file
Genes (11): ATP1B1, CD6, DTX3, FRY, IL6R, LOC728392, NDRG2, PCSK1N, RAB15, SMOX, TMEM229B

Column: CAS-112-2314-s001.xlsx-Sheet1-Unnamed_1
Caption: H3K27me3‐related genes in all three cell lines significantly changed after exposure to OR‐S1 (Figure **S2**)  Table S2  Click here for additional data file
Genes (13): ABAT, ATP2B4, CDHR1, DYRK1B, FSCN1, ITGAX, LTK, NFIC, PDGFA, RAMP1, SERPINH1, SNX32, TMEM54

Column: CAS-112-2314-s001.xlsx-Sheet1-Unnamed_2
Caption: H3K27me3‐related genes in all three cell lines significantly changed after exposure to OR‐S1 (Figure **S2**)  Table S2  Click here for additional data file
Genes (13): ADAM28, BAIAP2, CDKN1C, EBF4, GAS6, JUP, MARVELD1, NFIX, PDIA2, RARRES2, SESN1, SOCS3, TNFRSF18

Column: CAS-112-2314-s001.xlsx-Sheet1-Unnamed_3
Caption: H3K27me3‐related genes in all three cell lines significantly changed after exposure to OR‐S1 (Figure **S2**)  Table S2  Click here for additional data file
Genes (13): AGRN, BCL6, CES4A, EGR2, GLYATL2, KIF7, MDK, NPDC1, PIK3IP1, REC8, SESN3, SPATA20, TRABD2A

Column: CAS-112-2314-s001.xlsx-Sheet1-Unnamed_4
Caption: H3K27me3‐related genes in all three cell lines significantly changed after exposure to OR‐S1 (Figure **S2**)  Table S2  Click here for additional data file
Genes (13): AMIGO2, BLVRA, COL9A2, ENC1, KIFC3, MRC2, NPW, PLCB2, REEP6, SETBP1, SPHK1, TAMALIN, TSC22D3

Column: CAS-112-2314-s001.xlsx-Sheet1-Unnamed_5
Caption: H3K27me3‐related genes in all three cell lines significantly changed after exposure to OR‐S1 (Figure **S2**)  Table S2  Click here for additional data file
Genes (13): ANXA4, BMF, COPZ2, EPHX2, HLX, LDLRAD4, MTURN, NR4A2, PLEKHH1, RNF144A, SLC29A4, SPOCK2, TSPAN32

Column: CAS-112-2314-s001.xlsx-Sheet1-Unnamed_6
Caption: H3K27me3‐related genes in all three cell lines significantly changed after exposure to OR‐S1 (Figure **S2**)  Table S2  Click here for additional data file
Genes (12): APOD, C11orf21, C1QTNF12, CRYM, HOXB4, MXD4, NRCAM, PPP1R1B, SATB1, SLC9A3, STAT5A, TSPYL2

Column: CAS-112-2314-s001.xlsx-Sheet1-Unnamed_7
Caption: H3K27me3‐related genes in all three cell lines significantly changed after exposure to OR‐S1 (Figure **S2**)  Table S2  Click here for additional data file
Genes (12): ARHGEF12, CCND2, CTLA4, FAM167A, ID1, LINGO3, MXRA8, NTNG2, SBK1, SMAD9, SYNPO, UPK3A

Column: CAS-112-2314-s001.xlsx-Sheet1-Unnamed_8
Caption: H3K27me3‐related genes in all three cell lines significantly changed after exposure to OR‐S1 (Figure **S2**)  Table S2  Click here for additional data file
Genes (12): ARHGEF40, CD1C, CTSF, FGFR3, IGFBP4, MYO15B, PAK1, PRKAR2B, SCIMP, SMARCD3, TBX21, VGF

Column: CAS-112-2314-s001.xlsx-Sheet1-Unnamed_9
Caption: H3K27me3‐related genes in all three cell lines significantly changed after exposure to OR‐S1 (Figure **S2**)  Table S2  Click here for additional data file
Genes (12): ASB13, CD276, DPEP2, FOS, IL13RA1, NCR3LG1, PCGF2, PTMS, SCML4, SMO, TLE2, ZNF219

Column: CAS-112-2314-s002.xlsx-Sheet1-Table_S3_EZH2_target_genes_with_up-regulation_in_both_Mini_and_JeKo-1_exposed_to_OR-S1_for_5_days
Caption: Table S3  Click here for additional data file
Genes (5): AGRN, EGR2, NDRG2, SETBP1, VGF
